Gene lists read by software from the paper's tables and supplementary files (Rummagene). Names were converted to human gene symbols, whatever the organism studied; row order is not kept.

Genes (16): PAXIP1, NUCB1, TEKTL1, PCYT2, DNAJA2, PCCB, ARMC8, KNG1, PROS1, C1orf174, FHIP1B, CYP17A1, SPAST, ST3GAL5, CPN1, TMEM168
Column: DataSheet_2.docx-0-Proteins_with_higher_abundance_1_1
Caption: Click here for additional data file

Genes (15): CHTOP, MAOA, IL21, PDE6C, ITIH5, NME7, SPESP1, VIPAS39, MCM8, CNP, SPON1, ZMAT3, TARS1, INTS7, KNG1
Column: DataSheet_2.docx-1-Proteins_with_higher_abundance_1_1
Caption: Click here for additional data file

Genes (18): CMAS, NAXE, PIGB, ETV6, SUCLA2, FSHR, COL3A1, PDCD5, CHTOP, IL21, PIGS, STK10, PLD2, DCAF12, RIPOR2, BYSL, SCAP, USP4
Column: DataSheet_2.docx-2-Proteins_with_higher_abundance_1_1
Caption: Click here for additional data file

Paper: PMC9787546
